Paper: PMC9083243
Gene lists read by software from the paper's tables and supplementary files (Rummagene). Names were converted to human gene symbols, whatever the organism studied; row order is not kept.

Column: v1.xml-Table_2-CandidateRNA_binding_protein
Genes (10): GEMIN5 PRPS1 HUWE1 SNRNP200 HNRNPU RPN2 ANKHD1 EIF2S1 SNRPD1 SRSF2
